Paper: PMC11066672
Source: Rummagene, which extracts columns of genes from supplementary tables. Genes are given as human symbols even where the study used another organism, and not in the table's order.

Column: mmc1.docx-0-target
Genes (8): CD36, GAPDH, GIP, GIPR, GLP1R, SLC27A2, SLC27A4, SLC5A1

Column: mmc1.docx-0-gene
Genes (12): CD36, DPP4, GAPDH, GCG, GIP, GIPR, GLP1R, PPARG, SLC27A2, SLC27A4, SLC2A2, SLC5A1
